Paper: PMC11051104
Source: Rummagene, which extracts columns of genes from supplementary tables. Genes are given as human symbols even where the study used another organism, and not in the table's order.

Column: jpm-14-00434.nxml-Table_3-Genes
Genes (11): ATM ATR BLM BRCA1 BRCA2 CHEK2 NF1 PIK3CA PMS2 PTEN TP53
